Paper: PMC4094635
Gene lists read by software from the paper's tables and supplementary files (Rummagene). Names were converted to human gene symbols, whatever the organism studied; row order is not kept.

Column: 2050-6511-15-37.pdf-2-Gene
Genes (13): ACADL, ACADM, ACADS, ACOX1, ALDH9A1, ATP5F1B, BBOX1, CANX, MDH1, RPL13, SLC22A5, TOP1, YWHAZ
